Paper: PMC10891190
Source: Rummagene, which extracts columns of genes from supplementary tables. Genes are given as human symbols even where the study used another organism, and not in the table's order.

Column: 11912_2024_Article_1493.nxml-Table_1-Gene
Genes (9): ATM BRCA1 BRCA2 CHEK2 HOXB13 MLH1 PALB2 PMS1 PMS2
